Paper: PMC3575797
Source: Rummagene, which extracts columns of genes from supplementary tables. Genes are given as human symbols even where the study used another organism, and not in the table's order.

Column: supp_gks1314_nar-02782-a-2012-File006.pdf-9-TCERG1
Caption: Supplementary Data
Genes (39): KDM1A, CHAF1A, DDB1, DDB2, DIDO1, TOP2A, SMARCA4, SUPT16H, NELFB, UHRF1, SMC4, CHD4, CCAR1, XRCC6, BCLAF1, RECQL, SMARCA1, MTA2, SMC3, GTF2I, XRCC5, GTF3C1, HDAC1, LARP7, IFI16, THRAP3, HDAC2, PRKDC, NELFA, HSPA8, PAXBP1, NONO, SMARCA5, POLR2B, POLR2E, PARP1, XRN2, RAD50, RBBP4

Column: supp_gks1314_nar-02782-a-2012-File006.pdf-10-ACACA
Caption: Supplementary Data
Genes (40): DHX36, RTCB, DDX1, CCAR2, AGGF1, HELZ, ACACB, CHAF1B, RBM15, MATR3, SMC1A, MCM7, HDLBP, ADAR, STRBP, TFRC, DNMT1, ILF3, VIRMA, PHAX, LARP1, MCM5, DDX17, IFIT1, ZC3H18, ZFC3H1, NUCLEOLIN, RBM26, NCBP3, MCM3, MOV10, RBM7, BUB3, UPF1, BAZ1A, RBBP6, ILF2, DDX21, IQGAP1, CMTR1

Column: supp_gks1314_nar-02782-a-2012-File006.pdf-11-ELAVL1
Caption: Supplementary Data
Genes (31): ZC3H4, G3BP1, SMC2, TNRC6B, ZC3H13, ADARB1, LMO7, ZCCHC8, CSDE1, WDR33, GSE1, USP7, TNRC6A, KHDRBS1, PLK1, ZFR, KPNA1, MEPCE, NOLC1, SERBP1, MTHFD1, TCOF1, DDX6, H1-2, HELLS, AHNAK, DICER1, PDS5A, DNAJC2, KHSRP, LUC7L2

Column: gks1314.nxml--Unnamed_0
Caption: Discriminant Analysis to distinguish between forward and reverse hits as described previously (41). For **Table 1**  Proteins present in tandem CAR-E and CAR-Em2 RNPsTREX complexTHOC2THOC5THOC6THOC3THOC1UAP56/URH49Prp19 complex and U2AFXab2AQRCDC5LPrp19U2AF2Cap-binding complexNCBP1NCBP2Examples of proteins enriched in CAR-Em2 RNPPTBP1ADARDICER1KHSRPNOLC1
Genes (15): NOLC1, THOC2, THOC5, THOC6, CDC5L, ADAR, NCBP1, KHSRP, DICER1, THOC1, NCBP2, PTBP1, THOC3, AQR, U2AF2
